Paper: PMC3319543
Source: Rummagene, which extracts columns of genes from supplementary tables. Genes are given as human symbols even where the study used another organism, and not in the table's order.

Column: pone.0033393.pdf-6-Unnamed_1
Genes (35): IRS1 SCAP CTNNB1 INSIG1 NR0B2 ABCA1 CHD4 INS-IGF2 SREBF1 MSMB KLK3 THRB GSK3B SP1 HMGCR RXRA CREBBP NCOR1 FOXJ3 SREBF2 MEF2C AR NCOA3 TP53 NCOA2 TRIM27 HDAC1 GPR85 NR1H3 MYOD1 EP300 NCOR2 TBP ESR1 MAPK8

Column: pone.0033393.s006.xls-Sheet1-First_gene_set_our_41_selected_genes
Caption: expressed genes identified by the traditional t-test method of R language [107]. See the **Supporting Information S6**  Five gene sets. First gene set is our 41 selected genes. The second gene set is the top 41 mRMR genes. The third gene set is the top 41 t-test genes that have the smallest t-test p values. The second and third gene sets were from gene expression profiles alone. Our 41 gene were selected based on both gene expression profiles and protein interaction network. The fourth gene set is the 742 cancer genes. The fifth gene set is the combined known colorectal cancer related genes.(XLS)  Click here for additional data file
Genes (41): NCOA2 SREBF1 FOXJ3 RXRA ABCA1 BEST2 MSMB TRIM27 TBP HMGCR NCOA3 GUCA2B SCAP HMGCLL1 NR1H3 CTNNB1 GSK3B NCOR1 CHD4 GPR85 THRB EP300 IRS1 PI16 TP53 INSIG1 CDH3 ESR1 SP1 NR0B2 MYOD1 CREBBP AR HDAC1 MAPK8 SPIB SREBF2 INS-IGF2 MEF2C KLK3 NCOR2

Column: pone.0033393.s006.xls-Sheet1-Second_gene_set_top_41_mRMR_genes
Genes (36): GCG STX16 MTHFD1L SPIB CLCA4 BOP1 ENTR1 ADH1B CDH3 ZSWIM4 GREM2 CILP AFF3 SCNN1B BEST2 NR3C2 TEP1 TCF21 SBSPON CNTN3 CCN5 GUCA2B TGIF2 HMGCLL1 ECI2 STMN4 TMEM37 GLTP TMIGD1 CA4 LRP8 PI16 ELANE CXCL8 CFD CENPP

Column: pone.0033393.s006.xls-Sheet1-Third_gene_set_top_41_t-test_genes_that_have_the_smallest_t-test_p_values
Genes (40): CFD PI16 SFRP1 TSPAN7 CLEC3B NR3C2 FOXQ1 GLTP TMIGD1 ABCA9 PLAC9 PKIB CYCS ADH1B MATN2 AQP8 RUNDC3B CEMIP S100A11 ENTR1 GREM2 ELANE ZNF536 TMEM100 BEST4 SCARA5 TGFBI AFF3 CLDN1 GUCA2B TCF21 PCOLCE2 XKR4 HPGD LGI1 LRP8 MYOT ABCA6 SCGN FXYD5

Column: pone.0033393.s006.xls-Sheet1-Fourth_gene_set_The_743_cancer_genes; pone.0033393.s001.xls-Sheet1-list1_cancer_related_gene
Genes (731): SYNE2 KDR FNBP1 GOPC PTPN11 RPS6KA1 TCF3 PTPRD TGFBR1 FBXW7 LRRFIP1 ABCA1 ACIN1 RAD51B NCOA1 MET PRIMA1 ASL TTLL3 SPAG6 NPM1 TCTA TRIP11 FANCE HOXD11 PCDHA9 TIMELESS CDK2 ARHGAP26 APC ITGB3 PLCB1 FGFR3 MCC TMPRSS2 KIAA1549 TAX1BP1 BCL2 EIF4G1 P2RY14 CNTN4 ERF MRTFA AFF4 SIX4 KAT6B DAZAP1 NUP133 JAK3 TERF1 CCDC6 HRAS NRG1 MRE11 ARHGEF12 RIF1 MLLT6 FGFR1 EPG5 CSMD3 AURKA MAFB SF3A1 RPGRIP1 BOC CAD FUS ERCC4 KMT2C ERCC5 SPTAN1 IRF4 MSR1 TFEB CNKSR2 ITGAE CIITA HOXA13 FLI1 IRS4 COL7A1 WRN EML4 SDHB ZFYVE26 RAF1 COX6C RAD54L HDAC4 CBLC CD109 FOXP1 MSI2 CD248 NID2 FANCD2 STK11 ROS1 ERCC3 NET1 RB1CC1 PLA2G2A MYC MTCP1 LYL1 ZNF384 EP300 RARA EHBP1 MCM3AP MAPKBP1 SDHD BRD4 CDX2 CYLD POU2AF1 SORL1 LGR6 TRIM36 EHMT1 HIVEP3 CDKN2A MTMR3 NFKB2 LRP2 RANBP2 FCRL4 DMD OBSCN PPP2CB EPHB6 MITF OSBP SH3TC1 FHIT ABL2 ZNF521 FANCG ARFGEF2 AKT1 HAPLN1 KLF5 EXT2 MSH6 MACF1 CD2 ETS1 TAF15 GAB1 COL3A1 PALB2 AKAP6 RNF139 SEPHS2 ACSL6 MAML2 DICER1 MSN PLD2 CLTC CTNNB1 CSF1 TEK NR3C2 MINPP1 PHIP ARL11 PER2 BMP1 ERCC6 REL RUNX1 PDGFB THRAP3 KMT2A BIRC3 FH SEMA4G RBBP8 CCNE1 PSIP1 IGFBP3 BCORL1 DEK FIGN KEAP1 ZBTB3 IDH2 EFS MLLT3 AKAP9 BCL9 CDH6 ARID1B ARNT FARP1 LASP1 HOOK1 TLR2 ADAM12 TTL KLK2 ISLR TCEA1 TCF12 PLCG1 FREM1 LCK PALLD DPP10 MAP3K6 CCND2 IGSF9 HLF TPR ARHGEF1 F8 GNAS C1QB PIK3R4 BAX NCOA4 RPN1 HOXD13 CEP43 ABI1 GGA1 MAP2 BCAR1 G3BP2 MYH11 COL4A6 KNL1 ZNF318 BMPR1A RPS10 MYB IRS2 PIM1 PTPRJ MYO5C GATA2 PTPRU ADAMTS18 RPS6KA2 OSBPL11 PTPN14 NIN PLAG1 TSC2 CREBBP TGFBR2 PMS1 RUNX1T1 KRAS MEN1 GMPS NSD2 RAPH1 RET COL1A1 GSN NF2 CCND1 PIK3CA PTPRS TSG101 ZNF569 TFG ACSL5 XPA HMGA1 AFDN CHN1 MPLKIP SIGLEC7 CBFB CDH11 TCF7L1 RECQL4 MAF FASLG ACADM TLR9 SYNPO CPAMD8 TNN SMO FCGR2B FLCN RNF213 MAGEE1 ELN TET2 SETBP1 FANCA GOLGA5 ATF1 SRSF6 RRAS2 EVL PRCC FHOD1 EN1 SCARF2 NBN GRID1 SS18 CREB3L2 BLM CDK4 SOCS1 CDON HAS2 KATNIP RPS6KA3 AFF1 NF1 ITGA9 AR FLNC NSD3 LRRC7 FLNA IL1B EPS15 LAMB3 MYCN TESK1 PCDH11X KAT6A ABCB11 GPC3 RALGDS GNAQ EPHA3 TRIM33 LAMA2 SORBS1 STARD8 GAS7 TNFRSF17 AXIN2 KCNQ5 COL11A1 AFF3 ELK4 NAV3 PRDM16 TRIM27 PLCG2 MSH2 BCL11A DLC1 PKNOX1 CNTN1 DPAGT1 ABL1 NCOA2 CBL CNNM4 SMARCA4 JAK2 MAP2K7 PPM1E CRTC3 ADAM19 RASAL2 SETD2 IGSF22 PBX1 MLH1 CASP10 TAF2 CLCN3 AKT2 OGG1 SZT2 FBN2 PCSK7 SUFU LIFR PLXNB1 ATP13A1 TSHR SET BTG1 HNRNPA2B1 TOP1 TERF2 ODC1 CCND3 SYNE1 ABCB10 TLN1 GALNT5 BGN LAMA4 RIMS2 COL1A2 FIP1L1 IL21R GRIN2D BRCA2 WAS TMPRSS15 ELAC2 RBM15 BUB1B GOLGB1 BUB1 MUTYH ZFP64 XRCC3 THBS3 RHOH SMAD2 CDK6 CPS1 SLC9A2 PTEN LAMA1 GSE1 SDHC MAP1B DDB2 CIC PRP4K MDM2 GGA3 CLSTN3 NRAS ATIC TRIOBP LPP MUC1 MMP11 MLF1 MAPK8IP2 MYH9 PML ATP13A5 HOXD4 CSF3 ETV1 LIG3 CDKN1A SMAD3 ASPSCR1 SUZ12 SLC45A3 XPC CHEK2 TGM3 SPEN BCR MAD1L1 EIF5 ETV6 LRBA BARD1 ATRN N4BP2 LHFPL6 LMO2 SULF2 ATP11A GRM1 ENTREP3 BAG6 HDLBP TACC2 PIK3CB CEBPA NOS3 JAZF1 AMFR HMGA2 RASGRF2 PER1 EGFR SCNN1B NCKIPSD TERT SPTBN2 IL1RN NSD1 LHX4 PICALM PRKAR1A MCF2L2 ERBB2 CREB1 PTPN12 ARHGAP25 RGL1 TFRC INHBE FGFR2 ATP8B1 OLIG2 EIF4E EPHA7 EREG NOTCH1 ACVR1B DVL3 MICAL1 SERPINB1 GPNMB MLLT1 ADAMTSL3 EPHB2 SFPQ KLF6 NACA RPL22 LIG1 TMEM123 NHS VSTM4 RHOD TCL1A SRSF3 PRF1 VEPH1 CBLB PDCD11 ABCA3 CDH1 PTPRC LMO7 CDH10 IL6ST DSCAML1 ARHGEF10 FANCC PCDHB15 PPARG BRD3 PLS3 DCHS1 PROS1 KTN1 RABEP1 BRCA1 MMP2 NUMA1 ERG ING1 JUP SS18L1 IL7R PIK3R1 CHL1 CTIF TNFRSF10B TRIM24 BCL7A ADAMTS19 DBN1 HOXA9 DDX6 MAP2K1 ABCB6 MALT1 FLNB EDA FGFR4 EXT1 PRRC2A HERPUD1 SLC29A1 LCP1 MC1R PDGFRL NOTCH2 FANCF ALK MLLT10 KIF14 TP53 HOXA3 MYO1G CCNB1IP1 TPM3 SLC22A15 TIAM1 DTNB IRF1 DPYD FAS HOXA11 RAD54B PDGFRA UHRF2 LZTS1 SLC67A1 CANT1 BRIP1 MXI1 CBFA2T3 TPM4 SYK PAFAH1B2 PKHD1 ROBO1 NCOA6 VAV3 MAP2K4 ETV5 NONO TMPRSS3 BRAF MLLT11 PDE4DIP KPNA5 TNFRSF9 GRB2 NUP210 PRRX1 TAF1 TCOF1 SH3GL1 RNASEL PLEKHA8 POT1 IDH1 MDM4 ASXL1 RFX2 ABCB8 BCL11B CD74 ALS2CL EPHA4 EIF4A2 RB1 TFE3 CSPP1 NR4A3 PAX8 TBX1 KIT AKAP12 DDX10 SMAD4 FLT4 ECT2 EGFL6 RAD51 ELF4 TLL1 MMP15 IKZF1 NTRK3 HIP1 EDRF1 PLB1 WT1 MLH3 HOOK3 CYP2A6 ZNF331 CARS1 DDX5 PHC1 TSC1 PRPS1 MYCL MN1 TCF7L2 NFATC1 VHL NRCAM GPHN NEXMIF SMARCB1 RNF6 ARFGAP3 FSTL3 ETV4 ELL SMTN LRP1 PPP2R1B NUP214 RAP1GDS1 OR51E1 LAMC1 PCM1 TG DNASE1L3 ATN1 KDM5B TAL1 ITGB2 PRKD1 GALNS DDIT3 CHCHD7 CHIC2 SBNO1 ARHGEF4 ACSL3 BCL10 UQCRC2 CDC73 RANBP17 FN1 XDH TNFRSF25 PHB1 BCL3 WWOX SRC PDGFRB BCL6 ITK CNTN3 SP110 CTNND2 USP6 ATM NUP98 TFPT GLI3 STAB1 FNDC3B GSTP1 EWSR1

Column: pone.0033393.s006.xls-Sheet1-Fifth_gene_set_the_combined_known_colorectal_cancer_related_genes
Genes (1206): BRCA2 CAD TAF15 HOXA3 LMO7 EPHB2 LASP1 SLC16A4 RANBP17 CTNNB1 FDCSP CRYBA2 SLC26A2 SP110 MEP1A PLAC9 MTCP1 KLK10 DSC3 HOOK1 REG4 SCARA5 PRKAR1A N4BP2 ARFGAP3 EVL NBN CLTC CHGB PHIP AXIN2 IL6R CIITA ENPP6 EGFL6 CCND1 STAB1 PER2 RHOD SLC4A4 EIF4E EDN3 LAMA4 LIG3 EPG5 ITGA9 HOOK3 NOTCH3 SLC67A1 CCL5 CDKN1A PMS1 MMP3 EPB41L3 BMP3 ABCB8 ARHGAP15 PMP22 BAX PRF1 PECAM1 PTPN11 TFG DGAT2 BCR GHR HSD3B2 SMTN FH NEXMIF PCSK7 CREBBP TNFRSF9 BMAL2 TPH1 ASCL2 IGSF22 TRIP11 LAMA2 CPAMD8 ARID1B EDRF1 WWOX MYCL UQCRC2 PDGFB CLCN3 HOXD10 CDK6 ASPN SLCO4A1 LRBA IL1RN NAV3 FANCE MC1R CCL19 TPM4 ASXL1 FOXP1 RAPH1 RECQL4 MXI1 ITIH5 CCDC6 SULF2 OSBP TCTA APOA2 KMT2C RPS10 OSR1 PALM RASAL2 FBXW7 ABCB6 RPS6KA1 WT1 SOX2 RBM24 ART3 MTMR3 LGR6 CHAD TCN1 MCF2L2 LIFR ALPI BMP1 PF4 FREM2 TRA PIK3CA ANGPTL1 PCK1 ATN1 SPINK2 S100A9 GALNS FANCA FEV CA1 MSX1 CCL23 MUC5AC NPY PPP1R14A PCSK1 MEOX2 ATP8B1 CLU PBX1 ITGB2 DVL3 RANBP2 CBFA2T3 BCL6 RNF6 MAP1B HAPLN1 TRAF3IP3 NUP214 ADAMTS1 MYB EXT1 RARA NLGN4X PTPRR BOC HMGA2 MINPP1 LRRFIP1 TFE3 RET PRKCB COL1A1 CXCL5 TPR IRF1 EP300 SLC30A10 TEAD4 FOXQ1 ABL1 KLK11 MAP3K6 CNN1 TMEM140 FBXL7 LRRC34 MAD1L1 LYL1 COL14A1 ZNF569 GMPS LYVE1 ADAM12 BRINP3 PSIP1 CXCL8 CLDN8 CCL13 CNKSR2 EIF5 GPHN FIGN LMO2 FASLG CADPS F8 ACIN1 CDH10 MAMDC2 BCL7A QPCT SLC45A3 CYLD PKIB KNG1 ARHGAP26 FLNB ATM CRTC3 SS18 CBLC TNFRSF6B REG1B GUCA2A FGFR3 IL7R SET SDHC JAK3 STAP1 BCHE TP53INP2 ENTREP3 INHBE CDX2 HOXD13 L1TD1 TBX3 VEPH1 PTPN12 SBSPON UHRF2 COL4A1 VHL ZIC2 PLCG2 NET1 CHGA AFF1 GRID1 REG3A BRCA1 CPM OR51E1 SYK AOC3 SCNN1G MAFB AKAP9 MAGEE1 DMD MAML2 TLR2 PCDH9 RGS4 EPHX4 ERCC6 TFEB FAS ATP1A2 HOXA11 AURKA IGFBP3 ECT2 RUNX1 ADCY2 OLIG2 GRHL3 PTPRS KLF5 GRHL1 PCDH11X PLAAT2 VSTM4 COL4A6 PLCG1 ATP5PF ABCB11 TFPT GAS7 SLC7A5 ACSL6 CST1 TESK1 RPS6KA2 EPHA3 CFH GNAQ ETV1 DUSP1 KPNA5 CCL8 CD248 LAMA1 MUTYH PPP2R1B SCNN1B TM6SF2 LATS2 FXYD1 DSG4 HSD17B2 TNFRSF10C MUC1 TMPRSS2 DOCK10 TP53 FLNC KATNIP FGFR1 ITK SMARCB1 CHAC1 BEST4 SBNO1 PRDM16 ANLN FANCG PAPPA DDX5 ATP13A1 IGFBP5 CDH11 GNAS PDE3A GAL CCL21 SERPINF1 SMAD4 KRT23 CCNE1 ITPR1 FANCD2 EDIL3 ZFP64 FBN2 PER1 TFAP2C RAP1GDS1 PICALM RASGRF2 INSM1 TRPM6 RPN1 USP6 HMGA1 MLH1 STARD8 OIT3 FUS ZBTB3 DDIT3 PALB2 GSN CSMD3 VWF CD52 PPBP JUP PTPN14 GDPD2 ST3GAL1 CYP2A6 ITGA4 NR5A2 AKAP12 NRCAM DDX10 PCOLCE CBLB CRIPTO DUOX2 CD109 TCF7L2 MCOLN2 IRS4 TCL1A NRAS PSAT1 SRC ATF1 BARD1 CDKN2B SRSF6 SV2B NR4A3 CD74 TRIM24 CREB3L2 BRD4 INSL5 FIP1L1 RPGRIP1 TCF12 TMPRSS15 RIF1 GJA1 VNN1 HIVEP3 NR3C2 MLLT3 IGF1 OSBPL11 TMPRSS3 GPC6 PCDHB15 RFX6 RERG SLC22A4 FLT4 GOLGA5 NUP210 SLC26A3 LRRN2 TNFRSF25 CEACAM7 NF2 FLNA SERPINE1 S100P UGT2B17 MMP10 CIC TG KRT7 MICAL1 CLCA4 SFRP1 LIG1 MSN FNDC3B SYNPO2 TGFBI PDZK1 MAP2K7 CDH19 HPGD MRTFA NIN EREG KDM5B ELF4 NACA SRPX2 CLSTN3 ENAM MSI2 GFRA3 ETV6 IDH2 MCC TACSTD2 GGA1 SERPING1 CRIP2 FABP4 ENTPD2 DDX6 KLK2 LTF KEAP1 SCN9A MSX2 ELN MMP2 LMOD1 NCOA1 THBS3 NSD1 IRF4 CLDN23 CPB1 SUFU PIK3R4 ADAMDEC1 DCHS1 FLRT2 PDGFRB CNNM4 PCDHA9 MEF2C PALLD PHC1 TOP1 COL7A1 TAGLN CCL11 GAB1 COX6C TMEM100 CES2 DEK TEK COL1A2 FN1 CDK4 KCNIP4 SMAD3 CSF3 SNAP25 NUP133 BTK SLC6A6 UNG S100A8 KAT6A REL CLDN1 HOXD11 PTPRC PHB1 RASGRP3 RPS6KA3 SMAD2 MMP7 MS4A1 EIF4G1 POU2AF1 AP1S3 SYNE3 IKZF1 ERCC3 EFEMP1 RNASEL PRP4K CD36 SLC25A34 GSE1 XRCC3 EML4 CLIC4 MYH11 XPNPEP2 CBL B3GALT5 ERF F13A1 PRRX1 ARNT NCOA2 ZNF384 WAS CHEK2 CDK2 RNF183 SLC17A4 DLC1 TRIM29 CHIC2 PLB1 TTLL3 GATA2 SS18L1 PRCC EPS15 THBS2 FHIT HNRNPA2B1 PTP4A3 FCGR2B DLGAP1 VIP TCF7L1 BCL3 DPP10 NOTCH2 DPAGT1 MFAP5 DSEL CDC73 OBSCN SEMA6D CCN2 TGM3 CCL20 BEND5 ALS2CL SETBP1 FGF9 TSG101 CPNE8 MS4A8 DPEP1 TGFBR2 ZNF318 SCG2 LHX4 CD177 C4BPB IL33 USP2 ETV5 SIT1 THRB ARHGEF4 MEN1 TET2 BTNL8 ARL11 JAK2 NCF1 PLAU MCM3AP PLP1 COL15A1 GAD1 PPM1E SDHB PTGDS MDM2 RNF152 RFTN1 COL5A1 RB1 BRD3 GLDN HDAC4 MLH3 CEP43 TMOD2 DTNB LHFPL6 GRM1 CTNND2 TFRC GLI3 BRAF TSC1 EPHA4 CCND2 ELL RRM2 G3BP2 RAD54B CDH2 ECRG4 TSPAN7 CANT1 SPINK5 SLC6A14 EWSR1 ACSL3 DSG3 SIGLEC7 NSD3 CERKL CHN1 TMEM200A WDR72 CP MEP1B VAV3 MMP15 C1QB PDGFRL TLL1 NHERF4 SYNE2 IL13RA2 TLR9 BCL10 CDKL1 EPHB6 DBN1 CTIF HOXA13 THBS1 UNC5C SLC29A1 IL6ST RTEL1 CR2 TUSC3 CSPP1 NFATC1 C3 TNXB RAF1 IL1B DEFA6 SF3A1 MMP1 DICER1 AKAP6 TTL HOXD4 RNF139 GSTP1 TERT BIRC3 ZNF331 SORCS1 PCDH7 BCAR1 CNNM2 RALGDS SDHD BCL11B ERBB2 BCORL1 SH3TC1 NRXN1 TBC1D9 AJUBA PTPRJ GALNT6 SLC6A19 ABCB10 S100A11 SOX10 ITGAE GRM8 SCARF2 NCOA6 NOTCH1 PIK3CB CCNB1IP1 NHS RUNDC3B BUB1B PRIMA1 AFF4 SLC22A3 RRAS2 NF1 SCGN ITGB3 DMBT1 BMPR1A KDR TRIM36 PLCB1 NAP1L3 TTR HDLBP TBX1 HLF TMEM255A TRIM33 EFS TAF1 LY6G6D UGT1A6 TAF2 SH3TC2 RNF213 DDB2 CYP4X1 MYCN SMO CXCL3 AFF3 HIP1 MSR1 SERPINA3 PI15 ING1 ZNF521 MITF NR3C1 ADAMTS19 MS4A12 RAD54L ERCC5 SERPINB1 SH3GL1 ATP13A5 TAX1BP1 VSNL1 BCL11A MAPKBP1 ZEB2 APCDD1 CLDN2 TNN MEIS1 RPL22 KRT6B NEUROD1 SPEN CYP3A4 OR51E2 BCL2 SLC22A15 MAP2K1 SEMG1 BAG6 LRP1 LRRK2 IGFBP2 MLLT1 AR KRAS ASPA NEDD4L VPREB3 HES6 PPARG HOXA9 NSD2 CNTN1 NOTUM ERG FSTL3 XPC ANPEP MRE11 JAZF1 DUSP4 ELK4 COL11A1 WRN GALNT5 FCRL3 DEFA5 KIF14 MME SZT2 CNTN3 CD44 FNBP1 TCEA1 PLEKHA8 PCDH19 STC1 MPLKIP MLLT6 NRG1 LCK MYC ALDH4A1 AFDN HRAS CHRDL1 CHL1 MACF1 LRRC36 NAALADL1 FREM1 NQO1 ANK2 CEBPA NMU PTPRD AMPD1 COLEC12 PCM1 EXT2 SLC15A1 DPYD CXCL12 FHOD1 PRNP NUP98 SECTM1 TCOF1 S100A2 GOLGB1 XPA RSPO3 WWTR1 CDON SLC60A1 MET FCRLA P2RY14 BRIP1 ALK MAF SYNE1 NID2 BLM GCNT2 FGFR4 ATIC MYO5C FCRL4 KIF5C EHMT1 FLI1 GPC3 TFPI SEMA4G CALD1 TNS1 CDHR5 LCN2 TAL1 PTPRU RPL22L1 LZTS1 DSCAML1 SP5 GCG PAX8 NCKIPSD TRIM27 XKR4 ACADM ACVR1B PROS1 NFE2L3 FARP1 RUNX1T1 ABCA3 EN1 ETV4 PPP2CB PYY DNASE1L3 FAM107A PRPS1 TNFRSF17 NDN TSC2 KCNQ5 PHLDA1 CASP10 PTN CXCL2 SLIT2 TPM3 IGSF9 RTN1 SORBS2 BGN CA7 DCN RBM15 SPIB RSPO2 RGL1 ABCG2 AMFR DUOXA2 PLA2G2A COL3A1 WASF3 MN1 GOPC SRSF3 TEX11 CA2 PRRC2A TLR7 C5AR1 SERPINB5 ODAM SFPQ ROBO1 SPARC GBA3 HERPUD1 SPAG6 GREM2 ASPSCR1 PPY RAD51B ST7L GGA3 TIAM1 EDA FANCC STK11 NOS3 CD48 CHRNA1 ABCA1 RHOH LPP NAP1L2 MDM4 BMP5 CEL PDE6A ARHGEF10 EHBP1 PIK3R1 CD37 PRKAA2 RDX LGR5 SEPHS2 PNLIPRP2 CLEC3B AKT2 LRRC7 KTN1 PML PKHD1 LAMC1 GPX3 TGFBR1 C7 CARS1 GPNMB ROS1 TERF1 TRIOBP GUCA1B LOX ISLR PRKD1 RABEP1 GUCA2B PIM1 TLN1 AQP8 POT1 ERCC4 MYO1G CBFB SPTAN1 FAM13C CDH3 ADAM19 NONO KAT6B PLA2G12B PTEN CXCL11 EGFR NPM1 UGT2B15 SORL1 BUB1 ASL SPTBN2 MALT1 PKNOX1 CDKN2A CDA IL21R SOCS1 CYTL1 APC SETD2 SI SLC9A2 PLAG1 ZG16 GABRP LUM SELE PDCD11 TSHR ARFGEF2 COL5A2 MSH6 TCF3 ARHGEF1 SLC51A ODC1 KLKB1 LRP2 ATP11A PDE4DIP TIMELESS ADAMTSL3 IDH1 IL6 PAFAH1B2 EPHB3 ABI1 CTSG GPSM2 SYNPO BCL9 MAP2 CCL2 ARHGEF12 MYH9 MMP11 ADAMTS18 MST1 HYAL1 FCMR KLF6 ADH1B ABI3BP GDF15 SLCO1B3 OGG1 PLXNB1 TNFRSF10B IRX3 REG1A TNS4 TMEM123 ATRN KIT CNTN4 HAS2 FGFR2 CREB1 KCTD12 MYLK SIX4 MAPK8IP2 CXCL1 SUZ12 MAP2K4 FANCF RBBP8 PAG1 MSH2 MSLN ETS1 OGN MLLT11 TERF2 SIGLEC1 CDH1 SORBS1 CXCL10 KNL1 LGALS2 MLLT10 CA4 NTRK3 PLD2 RIMS2 EIF4A2 ABCA8 RAD51 GPM6B CALCRL CEMIP CSF1 TRIM7 XDH L1CAM TDO2 PDGFRA NCOA4 GRIN2D OSM CHCHD7 DPT CD2 BMX C1S ZNF483 THRAP3 FMN2 LAMB3 CDH6 LPL MLF1 AKT1 CXCL9 ZFYVE26 KIAA1549 PLS3 SST RFX2 ELAC2 RAB3B MYOT FABP6 FLCN RB1CC1 NFKB2 IRS2 GRB2 AZGP1 PHLPP2 SMARCA4 NUMA1 SPP1 CCND3 ACSL5 EPHA7 CDH5 CPS1 ACKR1 LCP1 AICDA CHODL BTG1 LCN15 FAIM2 MFAP4 TACC2 CHI3L1 MFAP2 CXCL13 ABL2 KMT2A ARHGAP25 FBLN1 DAZAP1

Column: pone.0033393.s002.xls-MaxRel_features-Symbol
Caption: belonged to class 2. After running the mRMR software, we obtained two tables (see **Supporting Information S2**)  The MaxRel features table and mRMR features table. (XLS)  Click here for additional data file
Genes (868): YEATS2 KRT20 UGT2A3 SPDEF CYCS FBLN2 CDKN2B ADTRP PAQR4 SQOR DLST PLPP3 CMSS1 SLC17A4 COL5A2 NPRL3 BEX1 MRPL17 SLC25A42 PRDX6 PDE5A BGN SCGN PLOD1 GRINA PDE9A MT1G ARHGEF9 EXOSC7 CFD IFITM2 AGAP3 UGP2 CDH3 PDXP ZDHHC8 ZZEF1 GPAT3 MAD2L2 CCN5 GRAMD2B ABCC8 FAM120AOS FCN3 BCL2L12 CACNB2 KCNH8 TRIP13 UQCRC2 CBFB FOXF2 VCF2 OTC GEMIN6 SDR16C5 LMTK3 PLEKHB2 DIO2 TEAD4 PRR7 MIDEAS LDHD SDHD KBTBD2 IKBIP DISP2 AKAP7 FBXL20 FTSJ1 BLOC1S1 NDUFB10 TRMT11 RANGAP1 MOGAT2 LYN SELENBP1 PPP1R14C DHDDS CELSR3 PDCD4 UQCRC1 DIAPH3 EPB41L3 ADH1A PCOLCE2 CLCA4 BRCA2 AKR1B10 OGN DUSP26 UGT2B17 RFC3 DHRS9 MPC1 PCCA UST ZNF142 PIGS ANLN CHN1 ADAMTS6 RNF112 CTSG PDPN CPNE1 F13A1 CNPPD1 SLC12A9 XKR4 ARHGAP20 ADHFE1 PDGFD GART MRPS23 EIF3B GREM2 UGT2B10 ZNF200 HPGD SLC51A TBC1D16 HOXD1 QSOX2 LIMK1 MMP3 RPL13 SLC41A2 GALNT12 CCNYL1 TM4SF19 HGS GCNT2 ENTPD1 CMTM5 TRIM3 MPND DUSP12 HMGCLL1 PTPRF MSI2 RUNDC3B CSNK1E CLCN2 ADRA2A ST6GALNAC6 GALK1 TTL FBLN1 CRABP1 FAM107B HPCA CCND1 PLCXD3 DPT GGT7 VEGFA BMP5 SYNCRIP PCDHA6 MT1M NARF MTHFD2 MCM7 CNST ODF2 NBPF1 RMDN2 BATF PSPH OSR1 HIGD1A PDRG1 SULF1 CA1 POP7 UGT1A8 SRPX ECI2 LETM1 EPHB4 OAF CYLD AGTRAP ATP2A3 NXT1 CTNND1 S100A11 CPNE4 CTHRC1 BKGD C1S CBX4 KYAT1 LGALS2 PCK1 GPER1 EFHC2 CALM1 TPD52L2 PMS2 RAE1 DHX34 ABCA9 P2RY14 NDUFAF7 PARP2 CSTF3 IRAK2 RHPN1 TMEM37 MMRN1 LPCAT1 P3H1 GBF1 GBA3 FOXQ1 TMEM132A ENTPD5 SMPDL3A GLMN ACADS AP3M2 ADGRE2 DCLK1 TKT ENC1 PPM1G ZNF280C KRT222 TMEM165 DDX55 TCEAL2 TBX15 NSUN5 JAG2 HADHB CNTN3 GIGYF1 PLCL2 GPR180 ZSCAN2 VGLL4 DMKN CKLF PDK2 B3GALT4 ZNF397 PARP14 RHEX MMP28 CHRNA3 GPM6B BTD HTR4 MT1E CA7 SORCS1 C6orf136 NEDD4L NFE2L3 NIFK ANXA11 SMPD1 ATXN7L2 NR5A2 MSL3 TCF21 SCN9A ADGRL3 HILPDA IRAK1 CCDC80 CYP2C18 HENMT1 APBA3 TEP1 HNMT ZC3H12B CENPN OVGP1 STAT1 DCTD NOP56 PC MKNK2 CDC25B SCUBE2 ECRG4 MYO19 LAMP2 ADCY9 ASPHD1 CLDN23 TMSB10 BMP2 VWA5A CPT1A MBP MTHFD1L TMEM74B GPT PAMR1 EPHX2 SPOUT1 COL8A1 MTMR3 INTS1 DUSP4 OLFML2B PBLD MGST1 NIT2 SLC3A2 POLB SMIM14 ZSCAN18 ENTR1 IFIT1 PODXL PSMC3IP MINAR1 PIERCE1 AFF3 CHRNA5 LPCAT3 RUNX1 TOX NOB1 ZNF692 PTCD1 SMIM29 RERE BDH2 MEF2D NXPE1 ZNF74 KRCC1 KIF2C BRIX1 NME2 TRAF2 GABRD TSHZ1 NECTIN3 TNFRSF10B ASAP3 SCN11A STC1 ITPA KYNU CHMP6 DPEP2 DCPS CBX3 URI1 BCAS1 C2 PIGL PSMC2 ELANE OSBPL1A SERPINA5 PRDX4 THUMPD2 LGALS9 RHBDF2 KIAA1958 NFKBIE PLCE1 CPT2 EIF4E3 FCGBP MRPL35 NUTF2 GALNT17 GUCA2B S100A3 PRPH HELZ2 FMNL2 MYH11 FBLIM1 ENPP6 PSAT1 DAAM2 GANAB MAFA NUP62 SPPL2A GSTM1 STMN4 SHE VPS13D HECTD3 TGFBI SCG2 ATAD2 TEX10 ARRB1 ABCF2 LYVE1 MYOC DTNB CDH7 IFITM3 ATP6V1E2 TSPAN7 ZNF285 PHLDA1 ADAMDEC1 RDH5 CLDN1 BRCA1 MIGA2 AJUBA KCNT2 MCM3 TMT1A NCOA7 RPL39 IGSF9 MGLL PLOD3 RP9 CHTOP NAAA LAGE3 BEST2 PACC1 MMP11 CHGB FKBP2 CA2 RFX5 EDN1 CSE1L PLPP1 COL1A1 CBX8 BFSP1 ZBTB43 CCL23 POLA1 NMNAT1 ORC5 SLC6A6 SNRPG P2RY1 CA4 FUCA1 LGR6 RGMA SCIN ANK3 WDR75 OLR1 DNMT1 E2F3 SLC25A34 TMEM59L KLK15 STBD1 EDN3 SLC25A29 ERAP2 TP53INP2 ABHD3 C7 GATM NUP58 NTMT1 EMP1 PAPSS2 MIER1 ACVRL1 CKAP5 HSDL2 ZFAND1 BRPF3 CXCL10 UQCR10 ATP5PB C1QTNF6 PI16 C1orf21 CHST5 PKIB RHEBL1 DNAJC10 GTF2IRD1 CD36 RIPK2 SBSPON CHGA TMIGD1 LRP8 ADH1C CAPRIN1 KIF21B LCN6 CLDN8 SNX24 STX16 SAPCD2 LEF1 PKD1L2 ETV4 NAT9 SGK2 PPP2R3B RTN4 SLC4A4 WDR74 AADACL2 DCUN1D5 DUS4L FIRRM NAA16 FJX1 SEMA6D SCGB2A1 CDCA4 FXYD3 SNAP91 IPO7 UBFD1 BMS1 STIM1 PNLIPRP2 EDIL3 TSPAN1 ACO2 CLTB CA8 NSG2 MICAL2 ACSS2 UGGT2 CMTM7 BOP1 KIF26B ZMYND19 SLC7A4 PYY TGS1 PTRH1 CILP FAIM2 PGM1 FAP VCAN MB STC2 APPL2 ACADVL KLB GCG LZTS1 STOX2 PLAU PHACTR3 SI SYNE3 TRPM6 KLHL34 TEKT3 BCAR3 ZNHIT6 ZFP64 MYOT SULT1A2 CENPW CEP55 ABCA6 NR3C2 PCNX2 GHR NDRG2 TMEM171 ACAT1 MSH5 CEMIP RPL38 COA1 UPF3B MATN3 PRICKLE1 STMN2 PMP2 MXI1 NUDT12 TUT1 SPINK2 PEX5 MATN2 UBQLN4 COL1A2 HS6ST2 TMEM9 CXCL8 NOD2 GLTP ERO1A ASNS UBE2B PHF19 FBXO5 DTL VIP IFI30 GUCA2A GZMB VRK2 CLEC3B SLC16A9 EXOSC3 SERPINH1 NXPE4 KCNA5 VSNL1 SLC17A7 ENOX2 TNFRSF17 ENTPD8 ZNF121 ATP8B1 MRE11 FAM107A MRGBP GSTM5 CADM3 MAMDC2 PGAP4 LAMP3 ABCC1 ZSWIM4 SLCO4A1 SLC7A5 SLC25A23 SOD2 SDK2 CPSF3 RNF152 RIOK3 UGT2B7 CPSF4 FABP2 DMRTA1 PPRC1 RHBDF1 TAF6 ZFP90 OSBPL3 TMEFF2 SF3B3 PDE7B WDR19 DPH7 CXCL12 UBE2L6 MFSD12 ACBD6 SOX4 CEACAM7 TIMP1 MS4A12 MFGE8 CHCHD6 TNFRSF13B MAOA CHODL ANKRD16 CHAF1B HIP1 NUDT16 ANGPTL5 ZSCAN32 MAPK3 MT1H KRT24 CITED2 LGI1 ARHGAP17 KLF4 ATP6V1D SST PCDH17 PVR EDNRA FANCG GPD1L MTBP ANGPT2 NOX4 STAB2 GPX3 EXO1 TUBG1 GNA11 IMMP2L PLSCR3 ANK2 IGSF10 PLCG1 OR8D4 PLCD1 TGDS CEACAM1 RAVER2 SETBP1 SLC7A11 MAPKAP1 RELN HADH NMU PHLPP2 HAGHL MXRA5 EPSTI1 TCF7L2 LCN2 AMPD1 SLC26A2 RIMS3 UTP6 IER5L KIAA0930 FEZ2 MOCS1 TUBB2B CNN2 ADH1B DGKA PLCD3 DDX56 CEBPB KGD4 BCHE CLBA1 COCH SUCLG1 RCBTB1 CCN4 E2F6 SLC8A3 CDK4 BEST4 HAPLN3 CLN8 C1QTNF7 KIF5C NHERF4 FXYD5 SMG5 SORD ACD MAL UGDH ETFDH GABRE RNF213 ETHE1 EDNRB CAD SLC22A23 DARS1 ANKRD40CL CNTFR CAB39 FEN1 LRRC32 INTS2 QTGAL CALCOCO2 GRAMD1A AQP8 PUS7 OTOP2 CORO2B SALL4 GALM ACADM TGIF2 CES2 PPARGC1B SCARA5 BRAT1 SPIB TNMD SNU13 SCNN1B HTR3C SFRP1 H2AZ1 DBNDD1 MAN1B1 CIDEC JADE3 FZD5 PDK4 POLR3C IDH3A GFRA2 RXRG ZEB2 POGLUT2 FOXK1 GNG7 SDCCAG8 FASN IL6R RUVBL1 STK36 LRRN2 RXRA SDCBP2 TEX11 NIPAL3 HADHA MTERF3 SCML1 TMEM100 MTM1 HHLA2 ZNF536 CXCL16 IFITM1 FRMD1 EFCAB11 ABI3BP TRAF5 CDK2 KIF27 SGK1 FANCI SMOX ITM2C ARL14 LNPK GNB1L SAMD14 BCL2 CCNB1IP1 ADCY6 RBM28 MMP7 IL1RAP SS18L1 FAHD1 GTPBP4 TTYH3 S1PR5 ANO10 ABI2 MSX1 GNG2 HEATR1 GSDMA CPNE7 MORC2 ZNF471 FEM1C MIF ELK4 ELOC TRIB3 LAMA1 SRI

Column: pone.0033393.s002.xls-mRMR_features-Symbol
Genes (882): KIF5C GLYR1 EPSTI1 HIGD1A TRIB3 SEMA6D SLC25A34 GLMN UQCRC1 TMEM37 AQP8 MCM3 MKNK2 PDE9A SYNCRIP DBNDD1 BEST2 SDK2 FBXL20 ZNF549 NR2C1 ABCC1 FANCG LCN2 DPH7 MOGAT2 BMP5 SRI FANCI VRK2 TLR10 MAD2L2 FNTB GCG CBX4 ATXN7L2 MSX1 CELSR3 ANKRD16 BCHE HS6ST2 FSCN1 PARP14 PSPH CDH7 UBE2B CSF3R AKR1B10 CDK2 NIPAL3 GSDMA PPP1R14C PGM1 ATP6V1G2 MORC2 CYCS RDH5 MB S100A3 TEKT3 RANGAP1 MTBP SGK1 CHMP6 CLDN1 UQCRC2 EFHC2 OLR1 RUNDC3B ADTRP PSAT1 BAALC KLK15 PLCXD3 HECTD3 SLC25A14 CBX8 CDH3 EFHC1 ENTPD5 ADAM8 KIF26B ARHGAP17 RGMA PPP2R3B KL BKGD BEST4 CHGB CAD TIMP1 SCNM1 STK36 SMG5 WDR75 THUMPD2 ADA ATAD2 UGT2A3 GPR180 PCDH17 LYVE1 TGFBI CXCL16 CCDC80 MATN3 DIO2 NLRX1 VIP ELANE DPT DNMT1 XKR4 MT1A MYOT RECQL5 NAAA TMSB10 SCUBE2 DISP2 EDNRA CXCL12 ITPA RHPN1 GSTM1 MIDEAS GALM CBFB PPOX FBLN2 CEBPB PCK1 NFKBIE KIAA0930 TTYH3 DIAPH3 SAMD14 MFSD12 RELN SLC17A4 PDK4 FUCA1 ZFAND1 STIM1 KLB SBK1 ARHGAP20 EPB41L3 SPINK2 DDX55 MMP3 ST6GALNAC6 PUS7 ZZEF1 PSMC2 POLR3F CBX3 NOB1 SPOUT1 CA7 CXCL8 NPRL3 PLOD1 ZIC2 POLR3C PARP2 MTM1 NUDT16 IKBIP GTPBP4 CHODL AFF3 ENTPD8 UQCR10 PLCE1 NDUFAF7 LIMK1 ZNHIT6 CPLX1 ATP6V1D FTSJ1 FBLN1 ZNF536 IGSF10 ABCA6 PRR7 LRP8 TEX10 STBD1 UBD SLC25A29 COL1A2 DCLK1 COA1 CENPW PHF11 OGN RERE BCAS1 SLAMF8 UTP6 IGSF9 L3MBTL1 CMTM5 TMEM59L TGS1 CLTB EIF3B OSBPL1A FOXF2 RUVBL1 TNFSF11 MYO19 STC1 ANXA11 MTHFD2 FBLIM1 TTL FNDC11 UGT1A8 GABRD C2 ZEB2 PRKN RAE1 SPP1 PDK2 RHEX P4HA3 STX16 PHF19 IDH3A PHLPP2 ACO2 DHDDS YEATS2 CA8 EIF4E3 SDR16C5 GBA3 GANAB PIGS KBTBD2 MMP11 RPL39 BOP1 IRAK1 CITED2 BRIX1 GUCA2B CHRNA5 VSNL1 MYOC ADAMDEC1 BRPF3 JAG2 TNFRSF13B AADACL2 CA2 GPAT3 TM4SF19 C1S SDCCAG8 ARRB1 TEX11 BCL2 LETM1 SLC25A23 NAT9 SERPINA5 SRPX IL1RAP S100A11 IFIT1 KCNA5 SLC51A SCN9A NEDD4L RTN4 C1QTNF7 PLCG1 SS18L1 PARVB MRPS23 E2F3 TACSTD2 RCBTB1 ETFDH CPSF4 BEX1 SCML1 RNF152 IRAK2 UGP2 MC1R STAT1 NUTF2 PRPH RXRA CPNE4 ERAP2 ANO10 OXTR CDKN2B EFCAB11 GSTM5 PCOLCE2 DUSP10 CHGA HPGD C1QTNF6 FOXQ1 SST EXOSC3 MMP7 ACADS UST PTGER4 PADI2 ABCF2 CUL7 EDN1 KIF27 HHLA2 HAGHL HPCA FAM120AOS P3H1 CTSG NUDT12 DUSP4 MTERF3 MAFA GABRE NBPF1 GALNT12 KRT24 PLSCR3 GFRA2 SH2D2A RHBDF2 DCPS ZSCAN32 GNG7 MAMDC2 CTNND1 LGALS2 PTRH1 MAN1B1 MSI2 SCARA5 MTMR3 SLCO1B3 ABI2 CYP2C18 PYY NDUFB10 TCN1 CIDEC NFE2L3 CEACAM7 SGIP1 ORC5 GGT7 PI16 MGST1 GLDN SLC12A9 RUNX1 CPNE1 NECTIN3 HSDL2 IFNA8 ATP5PB PPARGC1B ADHFE1 FMNL2 TPD52L2 PIGL KIAA1958 SELENBP1 RPL13 CD36 CDCA4 BTD SULF1 SLC7A11 DUSP12 TMEM9 MGLL POP7 KCNH8 CHTOP ATP2A3 CEMIP ZBTB9 USPL1 EPHB4 TBC1D16 TUBB2B CCL23 EXOSC1 BRCA2 PCCA PTH1R IPO7 ATP2A2 SMPDL3A GCNT2 UPF3B FKBP2 KLK6 DNAH12 BATF NOD2 SMOX ODF2 CAB39 RXYLT1 LZTS1 MPND SALL4 FEZ2 LPCAT1 CACNB2 OSBPL3 RBM28 GPR37 ABCC8 CNTFR MEF2D NSG2 GATM KRCC1 MSH5 PDRG1 SLC7A5 IFI30 PAMR1 COL5A2 ZNF575 SF3B3 GIGYF1 CHN1 CLCA4 VEGFA NDRG2 SOD2 IFITM2 CSTF3 PLA1A ACADM HADH CTHRC1 HTR4 NAA16 SNTB1 SCIN CCN5 ACVRL1 CPSF3 TEP1 SIM2 MMP27 ZNF471 CHST5 UGDH PIERCE1 HGS ECH1 SCG3 SLC8A3 IFITM1 TRPM6 LAMA1 PHLDA1 TNMD ADGRL3 WASL CHCHD6 KIF21B QTGAL JADE3 TUT1 NOP56 TNS4 SLC4A4 SCGN SCNN1B APBA3 PRDX4 CLBA1 TRAF2 AKAP7 GNB1L DDX56 TMEFF2 EDIL3 ZDHHC8 AQP9 TCF21 ETV4 NKD2 SPAG11A TBX15 MATN2 BLOC1S1 NHERF4 TRMT11 LGI1 NTMT1 ZNF74 DNAJC10 COL7A1 RFX5 PDCD4 C7 XPO5 HOXD1 DCUN1D5 DDX11 NMU RIPK2 PDPN BGN MMP28 MXI1 GRAMD2B RPL35A SDCBP2 SLCO4A1 HILPDA GPD1L MT1E MAL PDXP ENOX2 CLIC3 ELOC CHAF1B OTC TGDS AMOT UBE2L6 SFRP1 TMEM165 PPM1G GTF2IRD1 TRIM3 RNF112 MIGA2 CDK4 CLEC3B NR5A2 BCAR3 PDS5B FJX1 LAMP3 SMIM29 FAM50A SNX24 TOX SPPL2A MT1M S1PR5 LYN RNF213 P2RY14 SYNE3 TEAD4 RXRG MSLN CADM3 SCN11A ZFP64 FOXK1 CNPPD1 MS4A12 CENPN MSL3 ZFP90 GRAMD1A PODXL KYNU GNG2 BCL2L12 GEMIN6 FCN3 PSMC3IP DTL OVGP1 SOX4 IFITM3 SGK2 CSNK1E LAGE3 FAP ANK2 POGLUT2 ADAMTS6 PSMB9 ITM2C SORD GLTP ZSCAN2 DHRS4 STARD13 ELK4 GALK1 ADH1B EIF4EBP1 UBQLN4 KRT222 TSPAN7 ASPHD1 SCGB2A1 SLC17A7 PMP2 AGAP3 GALNT17 ENPP6 TMEM132A CD300LG CNTN3 SBSPON FXYD5 B3GALT4 MTHFD1L ACADVL MAP7D2 TMEM74B DMRTA1 GBP5 GPX3 VGLL4 NARF GREM2 MYH11 SCG2 ANKRD10 KLHL34 NMNAT1 ACBD6 GSDMC GPT RP9 IBSP CXCL10 RPL38 TMIGD1 DHX34 CMSS1 TUBG1 ASNS PLCL2 PKNOX2 FGL2 TRIP13 SLC6A6 PGAP4 E2F6 KGD4 GPER1 PACC1 FAM107A PLAGL2 CPT1A CAPRIN1 AMPD1 HTR3C ABCG2 PLCD1 PEX5 UGGT2 MBP MRGBP RHBDF1 CCNYL1 NXPE1 SPIB MXRA5 CDC25B OTOP2 STAB2 LNPK MMS22L MRPL17 NUP62 PLAU TP53INP2 GBF1 CA4 CUL4A PLEKHB2 ZNF142 GUCA2A CRABP1 SLC41A2 ZC3H12B SORCS1 ZNF397 MAPKAP1 POLA1 KYAT1 CKLF MCM7 GRINA KPTN CSTF1 HENMT1 HMGCLL1 DTNB LRRC32 TCF7L2 SDHD SNRPG SHE NXT1 PLOD3 AMMECR1 CMTM7 GZMB AJUBA POLB NME2 LAMP2 CALM1 CMTM1 NR3C2 TSHZ1 ZSWIM4 SLC9A7 STMN2 ZNF121 TMT1A ARHGEF9 ECRG4 LCN6 CPAP ASGR1 ZNF280C SMIM14 NCOA4 PKD1L2 INTS2 PCDHA6 TKT ATP6V1E2 CPNE7 BMS1 DCTD DMKN UGT2B7 ANGPT2 ABL1 FAM107B ECI2 HECW2 SQOR SETBP1 MOCS1 COL8A1 BFSP1 P2RX2 KRT20 COCH PNLIPRP2 EDN3 PALS1 ZNF692 ABCA9 CALCOCO2 ZMYND19 ENTR1 OAF FAIM2 PLPP3 ADGRE2 VCF2 EMP1 ATP8B1 CLDN8 ENTPD1 OLFML2B RMDN2 NCOA7 TRAF5 GNA15 VPS13D OR8D4 DAAM2 IFI6 MMRN1 SLC25A42 RIOK3 PTCD1 CFD PLPP1 YTHDF1 UGT2B17 COL1A1 CCNB1IP1 IER5L MIER1 PC LRRN2 CCN4 STMN4 MINAR1 OSR1 TRAPPC2L LIFR DHRS9 ZNF200 DUSP26 F13A1 GPM6B LGALS9 FBXO5 GNA11 AGTRAP ANGPTL5 MRPL35 EXOSC7 KCNT2 SLC3A2 ITGA11 IL6R UBFD1 P2RY1 TNFRSF17 TNFRSF10B NSMCE2 TMEM100 GATD3 LEF1 PTPRG WDR74 SLC7A4 WDR19 URI1 CKAP5 PVR FEM1C MPC1 PDGFD INTS1 SMPD1 H2AZ1 IMMP2L TGIF2 MT1H PMS2 CPT2 PBLD ANK3 SERTAD3 RHBG KLF4 CYLD ADH1A HIP1 VWA5A EPHX2 CA1 MIF HNMT SLC26A2 STC2 ADCY9 MICAL2 CNN2 PCNX2 NUP58 UGT2B10 DLST ABI3BP AP3M2 CILP FZD5 RAVER2 PRDX6

Column: pone.0033393.s001.xls-Sheet1-Unnamed_2
Caption: [21]. The third part was collected from the Human Protein Reference Database [22]. See **Supporting Information S1**  The cancer-related gene list and the two colorectal cancer-related gene lists. (XLS)  Click here for additional data file
Genes (132): IL6 BMX EPHB3 FABP4 AZGP1 PI15 CCL11 SERPINF1 RGS4 CA4 PCOLCE PRKAA2 C3 RFTN1 SOX2 RASGRP3 GJA1 WWTR1 TDO2 NOTCH3 C5AR1 SLIT2 CRIP2 REG3A C4BPB HES6 FXYD1 CLIC4 CCL2 CXCL8 CCN2 SERPINE1 LTF CDH5 TAGLN PALM MS4A1 SELE SERPINA3 AICDA CEL PYY SPIB THBS2 COL5A2 CXCL1 CHGB CCL13 CXCL11 GUCA2A KRT7 CXCL10 ST3GAL1 ITPR1 DCN EDN3 CHGA TFAP2C COL15A1 PPP1R14A GHR COL4A1 ENTPD2 THBS1 VNN1 MEP1A CALD1 CXCL9 IGFBP5 CD52 GUCA2B LUM CCL8 MMP7 BCHE MME PMP22 RDX SLC4A4 MEF2C SPARC PCDH7 APOA2 MMP1 ITGA4 DPEP1 PECAM1 FGF9 REG1A BTK GAL CNN1 VWF MEIS1 PRNP SERPING1 GCG CXCL5 CALCRL GAD1 EPB41L3 LATS2 ASPN TFPI CFH LCN2 S100A9 ZIC2 CDH2 OSM SEMG1 C1S SNAP25 COL5A1 SCNN1G SPP1 PTGDS PLAU TPH1 KLKB1 CXCL12 GDF15 LOX CCL21 PPBP SLCO4A1 CLEC3B ENAM PAPPA MFAP2 DUSP1 ADAMTS1
